Paper: PMC5670244 (part 7 of 24)
Source: Rummagene, which extracts columns of genes from supplementary tables. Genes are given as human symbols even where the study used another organism, and not in the table's order.

Column: 41598_2017_15221_MOESM6_ESM.xlsx-GlattOut-Unnamed_53
Caption: The constructed network contained 21**5**  Supplementary Table 5
Genes (1418): COX11 FAM193A CEP162 NCOA7 RPS12 SNRPD1 NDUFA9 IL21R HPS3 SLC12A6 LANCL1 NUDT3 GPRIN3 PRPF19 TSNAX SNAPIN SCRIB SPTY2D1 IGFBP4 VSIR TSG101 ZNF546 GATAD2B CARMIL2 ITGA5 SPIB SDCBP NMUR1 MSL1 RIC8A GBA1 ZBTB34 PREX1 SHOC2 TM9SF2 RILPL2 PEAK3 CA4 SAMD4A TECPR2 SAAL1 UIMC1 MANBAL KDM4C TRUB2 SLC41A1 NKG7 PFKM TAF9 P4HTM EFCAB7 ZNF319 SLC25A4 ZNF318 USP25 ZNRD2 PTBP3 ASB1 DCPH1 HDLBP ZNF516 COX6C RAB35 RAB5IF PHF12 CCT4 LAMC1 ATAD5 SAR1B EXOC8 PPP1R18 SEC14L1 PKNOX1 STXBP3 UBXN11 GDE1 NOB1 CARD8 DCTD LYAR GUF1 SP1 WIPF2 RTN3 ZNF529 GMIP BORA PIK3C3 RHOT2 ARHGAP45 CTSZ FAM76A GRB2 TSEN54 HGS DNAJC3 TSSC4 ZNF790 WDR75 MCCC1 OS9 ZBTB33 GOSR2 SUN2 MCMBP YIF1A PSMA6 POR DUS1L LCLAT1 MRPS27 KCNE3 ITPKC DIS3 RP2 XPO5 ZNF75D MAP3K3 UGP2 RIT1 CDK11A SETD7 TMUB2 GBGT1 SLC38A1 TRAF5 SOS2 WAS FKTN ZNF644 LBR RAB5C GOLGA4 CASP4 RELT MAP4K4 MBOAT7 TRIM8 PFKL EXTL3 CAMTA2 ITPRID2 UBE2H PHF14 FAM20B DENND10 LILRB4 SNX11 SAMTOR NBR1 IVD CAND1 GET1 SLC29A1 RNF169 DOCK5 RHOC CYB5R4 UBN1 PSMC1 NFATC1 DIP2B LIPT1 HLX ZNF76 PYGL USP38 DICER1 RAB30 PLXNC1 PLEKHG3 PRKCD HINT2 SPI1 SKIC8 HSF1 SPIN1 SIPA1L3 RAB5A IQGAP1 NCAPG MEAF6 SRRT LAX1 ZBTB26 GAB2 ZDHHC20 WBP2 PIK3IP1 GK STK40 GLOD4 POLR2J WDPCP MAP3K2 TAF7 SELPLG CAB39 NOC2L SSR3 NUDCD1 MXD1 LAT SERP1 SACS NUAK2 NPHP3 PEBP1 POLR2K NRM THBS3 RAB7A SH3PXD2A RABEP2 MCCC2 PSMB2 CSTF3 PRR13 PLEKHB2 PAQR3 UBE2B ITSN2 REEP5 PBX2 RTN4 INTS6 MKNK2 PTPRCAP MBOAT1 CTBP2 RPS21 RNF19B SLC16A3 SP110 JRK MTX3 PSMB7 TNKS2 OSBPL11 ITK SCPEP1 PAICS DYNC1LI1 RPSA MDN1 NDUFS1 FRAT1 PLAUR IL6R TMEM45B SIPA1L2 CCT2 CYB5B MTF1 SPAG7 VASP USP32 TMEM237 MANSC1 SLC45A4 WAC RXRA UNC93B1 LMAN2 POLR1E HEATR1 ZNF148 SNX27 LEO1 RGS19 FCHSD2 SHISAL2A ZNF697 RHOG RAD54B XPO6 WDFY4 CCNG1 OPA1 SERTAD1 RAB3D LETM1 UPF1 RPL35 SLC43A2 PAFAH1B1 GLT1D1 LDHB ERMP1 UBXN2B KMT2E OXSR1 ITGAM ULK1 ITGB7 BMP1 BTNL8 TNFRSF10C TAF6L CERT1 MAGEH1 RNF38 UXS1 RNF40 YARS1 WDR1 CTNNA1 METAP1 B9D2 ZBTB5 TSC2 MIA2 BPHL LGALS12 ITGB3BP PRKACB DAZAP2 VAV1 WDR20 SPPL2A ROCK1 EPS15L1 ZNF512 NDEL1 TIGIT HCK MTRR JMJD8 NFATC2 MME SLC2A9 CFL2 LRRN1 SIRPA UBE4B RGL2 STXBP2 SLC25A36 TNFRSF25 SGCB DCAF12 SRCAP TRAFD1 SDAD1 MEF2D LRWD1 COMMD7 PHLDB2 NIPSNAP1 ENOSF1 VPS37B PELI2 SYNE1 BDH2 LST1 NFIL3 TBC1D10B COP1 TMCO6 ZNF37A SRPK1 H3C4 EI24 RASGRP1 CNBP TMX2 VPS4B VTI1B CCNDBP1 STAMBP CPEB4 MTMR10 RBM23 SRSF2 TTC19 PPP1CA SUMO3 RMI1 OSGIN2 PGAP3 LBH COQ10A FCGR2A DGAT2 SIAH2 NCF4 MRPS12 SH3GL1 FAF1 RNF149 IFFO2 ZRANB2 TNFRSF17 PHOSPHO1 ZNF682 CUL3 STOML2 STAT6 KATNA1 HIRIP3 CNPY4 DHX36 UBR7 DYSF ZBTB7B ZBTB40 TP53I13 PRSS23 RRAGB RBM28 PSENEN PPP1R15B COX10 RRP1B HPS1 NCOA6 ORC3 RRM2B ZNF592 DDX50 SNX14 MAP4K5 RPL13 RBBP7 NDUFB8 HPS5 FBXO11 NRGN E2F3 PLPP6 NDFIP2 FURIN PYCR3 DENND11 PYGM UTRN RANBP6 USP36 CENPV NCOA1 IRAG1 TCEA1 RAB37 NEDD9 TMUB1 CREB5 IFNGR1 ZFAND3 EPRS1 NCOR2 FUBP1 OGFOD1 PINK1 TBX21 MMADHC TMCC1 ZNF567 TMEM156 ZNF354A GNB2 LYRM4 EOLA2 GSS BDP1 SLC43A3 RMND1 RAD21 LLPH MAN2B2 FKBP1A DISP1 SLC25A6 PHF10 RAF1 RAN MC1R PIK3CG IPO9 KCMF1 TMEM229B CMTM6 TCTN3 YAE1 RADX UBAC1 RPLP0 CNPY3 POLH PKN2 FLII THOC3 TPP2 RB1CC1 JUNB NUP98 PA2G4 STAG3 RAC1 SMC3 MAST3 ZNF680 DZIP3 KIAA0232 NAE1 CCNC SOCS2 QKI CNTRL C18orf54 DDX24 RAB1B ZNF607 NOP10 HMGCS1 INPPL1 ST3GAL6 PSMD10 CMTM1 SERF2 WWP2 RASSF2 PIGA ERP44 LAMP2 MPDU1 SBNO2 ELOVL5 LCK EFHD2 KLHDC10 SLC16A5 RPA3 GNG10 TNRC18 HEATR6 CCPG1 MXD4 EPN1 RPL22 GLRX NECAB3 TBC1D32 LPCAT3 WDCP PSMD13 STRN4 TUG1 DDX3X MPHOSPH9 ILF3 ZNF14 SEC23A INTS10 TCERG1 U2SURP TLN1 CLIP1 PRRC2A CLEC7A TLE3 NDRG3 PIGP PPP2CA JKAMP UBE2W SLCO3A1 REEP4 PGGHG PLXND1 DNAAF2 SPAG9 ITFG2 ELF2 TAF6 GEMIN4 EP300 ZSWIM6 RCC2 OAZ2 DCAF1 TBC1D31 SELENOI DNAJC10 MYO1F SNX13 TMEM39A PGAM1 ATG16L2 ZNF267 RAP2C PRPF38A TET2 SLC60A2 RIN3 ZMAT1 ZSCAN29 ZER1 SNRPB ZMYM2 MRE11 TSPAN13 TAB3 CEP170 HNRNPA1 SLC4A4 PDIA3 TRIP12 DNAAF11 SMARCAD1 PLIN3 SAMHD1 ADGRE3 TAOK2 CCNJL FAM114A1 MAP3K11 GPR171 GABARAPL2 GSTM2 TFE3 RPL11 DHRS12 SUSD1 PIGW MRPL9 TMEM204 POLR2B SLC6A6 SNX22 SH3BP2 ZNFX1 MEGF9 CCL28 CCDC6 SARNP ADGRG3 ZNF175 STK38L GSPT1 MYLK3 LYRM7 VPS37A ZNF398 ZNF664 SLC2A3 STN1 DUS3L IL10RB OR52K2 USO1 SRSF11 ST6GAL1 RUFY4 EXOSC8 MAP2K4 RAP1A HINT3 UBXN4 TIA1 NAA40 RNF126 FBXL20 PPP6C NECAP1 G6PD LUZP1 UPF2 MKRN1 IER2 KLRC4-KLRK1 ZDHHC18 CD53 NIFK RCOR1 ZNF646 ZNF419 SCML4 FKBP3 EIF2B4 BMS1 BMP2K SSU72 FLT3LG PPM1A POLR1C SYNJ1 RANBP3 FUT7 CYRIA MYO9B UBE2E2 STX10 HSPA6 HLA-DOA TXNL4A CPAP NPHP4 TBC1D23 MAP4K1 KLHL21 RPL19 FOXO3 EVL PITPNM1 MGAT1 FCGRT MTMR3 GTF3A COQ4 LYN PACS2 ITPRIP SRGAP3 CSTA TCEA3 MLF2 PFKFB4 ZFYVE16 VPS29 LPIN1 MRPL32 SKIL SORL1 ERF CA5B RNF144B CANT1 TNFRSF1B USP5 KLRK1 POGK TLR4 DMAP1 TMEM127 YPEL1 CSF2RA HAUS2 EIF2B5 MPRIP PAPOLA GGA2 POLE RSL1D1 NACC1 FARS2 PUM3 ZNF337 IMPDH1 BUD31 TESK2 RPL23A LSR RBBP5 DNAJC2 ZNF550 FAM8A1 ELP4 JAKMIP2 EPM2A RBPJ PRKAR1A PNPLA8 SPAST MGLL TIMP2 KIDINS220 DNAJC15 TNRC6C CFL1 TKT NSA2 CXorf38 MIS12 NUMB OSGEP SCP2 OSTF1 MIDN SIRT7 IPO7 NCF2 WDFY1 HCST PSMG3 GDAP2 IP6K1 FTSJ1 PDZD11 BTN2A1 NLRC4 RTTN FGD4 PLBD1 CEP76 KIAA1191 NUFIP1 CCM2 SMCHD1 GPRASP1 PAN3 MFSD8 NAA16 CES3 PRKCB SMPD4 NUCB1 RABL2B KIAA0753 CXCR1 NDST2 BCL10 ITPK1 NCAPD3 TLE4 CMIP SIGLEC7 VDAC3 DCUN1D4 RALGDS SND1 RNF138 RPL30 TALDO1 ZXDB HBP1 HECA RNF125 SEMA4B GLIPR2 JMJD4 GNB4 RPL36A RRAGD TOR1AIP1 MAEA VPS8 RHOH SF3B4 NUP188 RFNG CSK NR3C1 RAB21 RDH11 PTCD3 CTU2 RALGAPA2 ZNF563 GPX7 TCIRG1 SNX10 RPL26 ENTPD1 SPNS2 PSMG2 SPTAN1 MOB3A PIK3CA MARK4 DNM1L ZNF709 DDX19A PRDX1 OTUD5 TFCP2 CPSF7 FAM53C MBTD1 TAL1 TMEM59 FERRY3 RAB27A MCTP2 PDLIM7 INMT METTL8 TAF12 TRIM14 THOC2 LASP1 SAMD3 ZBTB38 ZNF331 IL17RA ZNF618 GPBP1 PHC2 PAPOLG PPP2R1B MRPL13 MAPK3 SPOPL PPM1B ZBTB41 PPM1D UCHL5 ZBTB4 NME3 DLG1 NRROS ZMYM1 SSB C18orf32 NFAM1 STK39 RPGRIP1L DEF8 MBD6 MARF1 EPHB4 TAB2 GOLGA6L9 TADA3 USP9Y TCP11L2 PAK2 PTAFR NOM1 UAP1 TTC39B VMP1 ZNF512B MTR RXYLT1 SLC7A6 TRAF1 PRP4K TMEM91 MOB1A PGD PMM1 CUL1 RAB14 OPTN LRP1 EIF2B3 GPATCH4 CDK5RAP1 ELP3 PXN H3-3B SRP9 NVL RPL7 LY9 MNAT1 EIF3J ZNF91 HSD17B7 SBDS STARD4 WDR18 OSER1 SIGLEC8 TNIK LTBR VAMP3 NFYA STAG2 NEK1 NOC3L DDX18 PILRA IL11RA PACSIN2 CLIC1 FNDC3B PLEKHM1 TRIP11 RPL27A KIF13A PRMT1 LIN9 PPP1R3B SESN1 PGRMC2 GIMAP8 CETN3 UFM1 RPL34 ENOPH1 ZNF106 GGCT SH2B2 RPS16 TRIM21 LRRFIP1 SHISA5 PNP MTREX KPNB1 SAFB SCAPER MORC2 R3HDM4 TMEM242 CUL4A PCGF6 RPL37A UBE2I IQSEC1 NDUFAF1 RPL6 MED20 HMG20A PIK3CD RAB5B ZNF292 ZFP82 SPRY3 OSBPL2 TRIM58 TMEM140 QTMAN QSOX2 NOP58 TCEAL8 USP53 HNRNPH3 ZNF416 YIPF3 MARK2 PRR3 GPX1 SLC30A9 SUMO2 NLRP12 HPRT1 POLR3E RGS2 HOXB4 ZAP70 FBRS RORA NUBP2 VPS13A PGM3 SIK3 ZNF519 GCA FANCC PPM1G PRKACA RPL10A TRIOBP CASC3 ZNF551 RTL8A C3orf62 TNFRSF1A KPNA1 SMARCC2 GNG5 KIF5B WWOX STAT5A NEK6 NAA25 PAX5 CLOCK PTEN PHF20L1 GCN1 TBC1D2 HNRNPR GPR18 SH3BP5L PIK3R5 SF3B1 MIMS1 IFNGR2 LYST KLHL2 TRIM13 HSD17B11 BPNT1 BNIP3L OXCT1 CORO1C RNF130 DRG2 NRBF2 LPXN KLHL18 SMARCA5 ICE2 RFX1 C5AR1 USP15 RNF146 TMEM164 TRNAU1AP MRTO4 ZDHHC7 PTCH1 RHBDD3 METAP2 SPNS3 MOSPD3 SLC7A11 SYTL2 LYSMD1 BOLA3 RAB11B PDCD1 PIK3R6 PSMA5 TAPBP HAUS4 SLC46A2 DENND5A SPIN3 TANK TPR TMEM167A NOD2 STK25 PNMA3 WDR4 WDFY3 ZNF22 LRRFIP2 PPP1R12A NCBP1 SETD1B PEPD EEIG1 SEC63 STX3 RNF34 NSMAF SMAD7 SPATA2L ST6GALNAC3 NOP14 USP28 NOL6 RPS18 TRAM2 MNT HACD4 SRSF7 RBM15B EIF2AK3 PRR14 PPP3CC TBC1D14 PIK3R2 CHST15 TCF7 TNPO1 BEST1 NUP85 PJA2 GAB1 RPL13A CSF3R RPS28 KDM6B UFL1 TIPE2 SS18 RMP64 RFC4 MRPS30 TXN2 SPPL3 RASGRP2 MINDY1 OLIG2 SF3A1 LMTK2 PPP2R3C CPT1C OTX1 RPS6 ME2 CCDC91 USP9X ZNF7 PPP4R1 ZNF446 TRIB1 FBXW8 SRSF8 NFE2 SPECC1 S100A9 ZNF569 REPS2 IL18RAP RHPN1 LZIC PSEN1 SGF29 USP3 RPL15 GIT2 ST8SIA1 FBXO21 DYNC1LI2 EHBP1 CYP4F3 UBE2E1 CSAD MEFV LCP2 RAB11FIP1 PGK1 ZFHX3 PPP2R2B RILP UBE2G2 ATP6V1B2 ARHGAP9 ZNHIT1 UNC13D C1RL RPS27 FCRL3 ZNF510 NOL11 GLIPR1 MRPS21 SMARCD3 NIPBL SIGIRR SNRPG EIF4E3 MAPK1 ABRAXAS1 TOMM20 RFFL TCEAL3 RPS4X POLD1 DGKE HAL TLR1 RO60 TMEM147 RCHY1 CCDC30 SAC3D1 WAPL KLF12 STXBP5 FCHO1 SUZ12 XPA UFSP2 SELENOM TOPBP1 XPO4 PRNP S1PR1 FYB1 NLN CDA MVP EXTL2 PIP4P2 SIPA1L1 KIFAP3 PRPF39 WDR48 IER3IP1 TNPO3 MED24 BRWD3 LSM7 SH3GLB1 SLC39A13 HGH1 IFITM2 IGIP RFX3 KIF20B RBMX PPP1R8 RBM47 LFNG MRPS10 PTPRC TBL1X KMT5A ST3GAL2 IFRD1 RRM2 UBAP1 HSPA9 FPGS TPD52L2 ZFAND1 SEC62 CYRIB WIZ ZNF486 ZNF225 HSDL2 KIAA0040 SH3YL1 METTL18 FMNL1 IMMP1L TIGD2 STAT3 ZSCAN30 CRTC2 SP3 PLCG2 LGR6 RGS14 TIMM23 TSEN34 CEPT1 MBNL3 VKORC1 TUT7 ZBTB1 RTN4IP1 RASSF3 WDR3 RASGRP4 PCBP1 ORMDL3 TCP1 NUDCD3 FAR1 TMC8 JMJD6 TOMM70 TMSB10 RALGAPA1 CORO1A UBR2 MAP4K2 PILRB DEXI TMEM81 SLC71A1 FRG1 FLOT2 CEACAM3 RPL31 TSPYL2 PPIA MIB1 MBNL2 HSH2D DENND3 PMPCA RPL39 RUFY2 RHOA DCAF17 CYP2U1 CFLAR USP22 TAF10 PRPS1 DNMT1 DHX15 GNAI2 GSTM4 CYCS CKAP5 IKBKE UBE2M ZC3H13 TBC1D22B ZNF236 TMF1 PLCD1 DIS3L2 DROSHA SYNCRIP PDCD2L THOC1 LMBRD2 PLCG1 SSRP1 SF3B3 FAM3C UBAP2L PPP4C RPL3 HIP1 IKZF4 PNRC1 LRP10 SBF2 NADK TRIM38 C1D SLC67A1 CHMP3 H2AZ1 CEP41 ZNF746 SFXN2 SART1 KIAA0319L CTDSP2 UBB USP19 PYCARD LAMTOR1 RAB8B RSU1 RAB1A RAD54L2 TGFBR2 UBA1 CTNNBL1 TSC22D4 SOS1 IMPDH2

Column: 41598_2017_15221_MOESM6_ESM.xlsx-GlattOut-Unnamed_55
Caption: The constructed network contained 21**5**  Supplementary Table 5
Genes (1344): ARID3B UPF1 OSTF1 MCM3 UBXN8 INPPL1 CD55 ZNF76 VRK1 ZMIZ1 POFUT2 GRB2 EXOSC7 SNAP23 TREM1 RBM47 RASGRP1 ZBTB35 SLC44A2 ZDHHC18 USHBP1 MYL12B CHUK STAC3 C5orf24 MAP2K3 NIFK PAIP2B RELT RALY IGIP ITPRIP LARGE1 THUMPD2 TSEN34 TMEM181 HLA-DOB TRAPPC2L NPL GOSR2 CWC27 NUP205 PPP1R15A KLHL2 SLC22A4 SSR4 XRCC1 SLC26A11 RPL12 RPL27A SNX10 KPNB1 ZGRF1 PSMB7 TNFRSF1A CERT1 SPAG9 RMND1 LY9 GLT1D1 SLC5A6 PHKA2 OXCT1 GREB1 RAB3D HNRNPK SLC43A2 TNIK IFITM2 CR1 ZER1 ELL SND1 LRP10 CYP4V2 ZNF263 GRN ZRANB2 MZT2B PLPP6 EXOSC9 YDJC LDOC1 PDIK1L UFM1 P2RY14 HPS5 PPTC7 SMARCD1 TMEM120A SLC36A4 P4HTM RAB1B MAST3 VPS33B DCAF1 ZNF22 PLEKHB2 RUFY2 SLC26A2 PLA2G15 PLCL2 TOR1AIP1 NOLC1 SPG21 PEDS1 PIK3R5 VASP YPEL3 ERV3-1 C5AR1 TRAF5 NOP14 RNF185 RBM10 CAB39 POMGNT1 PEBP1 SH3BP5L CUL2 SNX17 UNC13D CCPG1 PREX1 KCNA3 USF1 DIPK1A GGA3 MYO1F PDCD4 TM9SF4 DNAJC30 IL17RA VASH1 CHIC2 ZNF385A HEMK1 TRIM14 MMP9 MARK2 PMVK MAF SP1 SORL1 DCAF13 STXBP3 SLC12A9 DBNL SETD7 TMEM71 VCPIP1 PSMD13 MAPKAPK5 OTUD4 SLCO3A1 ZDBF2 RPL24 MECR NOTCH1 NTAN1 CSNK1A1 THUMPD1 RXYLT1 TNFRSF25 NKRF RPL35 KCNJ2 ZNF207 DDX39A RXRA STAP1 SIPA1 NEK1 FIG4 C5orf63 TMEM107 DCTD LETMD1 KIAA0753 RAB1A TAB2 DCP2 TFE3 EIF5B TJAP1 PDLIM7 RAC1 CHCHD7 PRF1 FANCM PPP2R2D CLOCK PAK1 CPLANE1 SMAP2 SRGAP3 WDR75 ELP1 DNAJC15 PURB MDH1 ATP5MK RMP64 SPPL2B SEC31A PLXDC1 NAA40 PAK2 SAMHD1 MAML1 SLC33A1 LRPPRC PTBP3 MBD1 ITGAX MSN CREBBP UBL3 TRIM28 PLSCR3 BRAP GIMAP8 DHX34 JMY DOCK5 MYO9B RBMS1 RBM23 PCNA LMBRD2 CDC42EP3 TPP2 MPP1 GGT7 TLR1 FOXO3 IFNGR1 IMMP1L BRD9 PLXNA2 TSNAX CALCOCO1 MTA3 HEATR6 PTPN4 KIDINS220 ZNF227 MKRN1 SGTB MAP3K12 DDX47 ZNF148 GTF2H3 LILRB4 DOK3 SIGLEC9 PIGP ZNF12 ME2 PDSS2 MRPL9 NUMB GPR160 ENTPD1 CPSF6 ZBTB34 RNF139 SHCBP1 PRIM1 MCF2L ITSN2 MAP3K3 MAPK1IP1L ZNF746 OSBPL2 FTL GPR18 OSBPL5 CASD1 TECPR1 KIAA0232 MSL1 ZNF551 CPT2 TRIB1 GPR183 USP33 HINT2 NOL6 CSTF2 PGM1 METTL5 SPACA6 HERC4 CD58 ADGRG3 DDB1 DDX18 RPL7A S100A6 PIGU PILRA NRIP2 RALB RABEP2 NOP58 INTS1 RFTN1 PAIP2 CPD IL18RAP GNPDA2 MAP1S MED13 HLTF EPS15L1 HAL GYG1 WHAMM RNF144B EVI5 PLEKHB1 SLC39A14 ZNF281 ORMDL3 PPM1K LYSMD4 MIER3 DIP2B PGLS NOP2 WDFY3 LARS1 RRM2B ZNF678 SLC15A3 HECA SPIN1 MAP1LC3B2 AREL1 LRATD2 BCLAF3 NEDD9 KDM4C ESYT1 TRMT1 R3HDM1 SCYL2 RASA3 CRY2 TNIP1 NDUFS7 KIAA1586 PUS7L DDX3X ST6GALNAC6 BRD4 TBC1D10C WDR27 SYNJ1 CASC3 IMPDH1 RNF40 POLH DNTTIP1 PPP4R1 RASSF3 BMS1 TRPM7 WWC3 TIMP2 RPS13 RASSF7 CAMK2G STOML1 RGS14 MGAT1 USP9Y WDR3 ST3GAL4 RPL13A MPHOSPH9 SOS2 ZBTB11 ZFAND3 DKC1 DBR1 MTMR10 HDLBP PACSIN2 TEFM MBP PIK3CD KDM7A TMX2 TAF4 GTF3C3 CCT4 LTN1 PRR14 NLRC3 DERL2 NDUFA5 SRFBP1 QPCT ZNF337 UBXN4 RPL31 ZNF549 MED4 RTL6 METTL2A XAB2 RNGTT SF3B4 JAK2 OGFR UBN1 NELL2 RAB8B GPX7 GPSM3 KDSR CSAD PPOX ARHGAP45 IL1R1 RPS8 SRGN PRRC2A COG2 NUP214 OSBPL11 DYRK1A RWDD2A POFUT1 PJA2 TMEM33 MXD3 SLC19A1 ZXDB RAB24 RIC8A UBAP1 CYRIB RICTOR HIRIP3 STAM2 GABPB2 SH2D3A TET2 GEMIN5 HINT1 SSBP4 ZNF580 CHPF2 FUT1 IL6R UBTF SLC29A1 NUFIP1 PBX2 RPL23 JAK1 CAP1 UBA3 SLC12A6 HMGCS1 RAB21 CPPED1 TUBGCP2 LRFN3 PLEKHM1 PDE5A SMC5 LONP1 TSC22D4 ULK1 TMEM121B RPL19 FUBP1 SLAMF6 UBE2W GAB2 RFC1 MGA NEK6 PRKAR1A NOL11 TRMT11 IP6K1 RNF13 NCF4 RPS10 TMEM127 SOD2 RHOB EXOC2 LATS2 LSM5 SPAG1 STAT3 HNRNPR VPS4B DNAJC3 RTN3 RNH1 PPP2R2B ATP6V1E1 PGAP6 MIS18A RPS6KA1 EIF3B RPUSD3 LTA4H SIDT1 GATA3 SYT11 GPS1 MRPL32 SLC38A1 RPUSD1 ZNF600 STT3B WBP2 EIF2B1 DNAJC10 NACC2 GEMIN4 RPS27A ELMO1 PPP1R15B PHF21A ATMIN PRR13 TYW5 RBM19 PHC2 S1PR1 COX10 TSLIG3B RPRD2 TMEM134 VHL EXD3 TGFBRAP1 NMI CDH26 SNRNP70 PSMC2 METTL16 ZNF841 ZYX FAM120C TRIT1 HSD3B7 RPL18 DDX59 NPM1 GCA DCAF16 MARK3 UBAC1 MYC GGA2 NAA15 VAMP7 CD47 NBEAL2 FLI1 RUNX2 PXN ZNF692 ZFP3 HSDL2 QRSL1 FCHSD2 SGK3 MARS2 LUC7L2 TMEM147 ZNF319 NSMCE1 PPM1D FBXO21 ERCC8 ZMYND11 SIGLEC10 VSTM1 RARG FTSJ1 S100A9 DCUN1D5 LMAN1 HAUS4 PGD TKT ZNF644 TSPYL5 PPIA TLE4 HEATR1 LRWD1 RNF141 RNF167 MRPL58 ATP6V0B RIT1 TMC6 FLAD1 EXTL3 TARBP1 PHB2 U2AF2 CD96 CCNDBP1 ZNF320 PYCARD PPP4C UHRF2 SP3 XRN1 LPXN NADK SLC5A9 HIBCH CEP89 TSC2 RRS1 RPS27 MRPL23 TAF9 SUPT16H PIK3R2 TMEM63A CRLF3 SAMTOR LTBR NCALD UTP20 UBA1 PLCG1 HINT3 SMCHD1 SNAPC2 NTHL1 MBTPS2 TOR1AIP2 ZSWIM1 RB1CC1 MRPS31 HPRT1 SNX14 MS4A1 RPL5 TNK1 CD93 RAB5C CYB5B NSUN3 PCBP4 SYNRG ING3 FCHO2 ZBTB7B ILF3 WDTC1 STAG2 GNB2 EIF2B5 SFXN1 SAMD4B TACO1 CTBS MAK MRPS22 USP32 XRCC6 PARP1 LIMK2 SSRP1 RSL24D1 R3HDM4 SIRT7 VPS13A POT1 RPL23A PAFAH1B1 DLG1 NUS1 CAPZA2 NFAM1 ZNF646 SMARCA4 SRSF7 NPHP4 PRPF19 ELOVL5 HEBP2 TCEAL3 WDR43 SSU72 RBBP5 KLHL21 NATD1 CRKL HBP1 ZBTB41 OFD1 TMEM38A PSMD5 MCOLN1 FMNL1 TBC1D14 CA5B MAP3K5 ZAP70 PHF2 USP12 CUL1 LNPEP WDR48 ILKAP GLCE SP140 UBE2L3 MED28 PPP1R16A ZNF268 TLR8 BORA IKBKG KIF13A PLPPR2 MGST2 SLC6A6 DLST REPS2 SUSD6 SELENOT STK40 LRIG1 PELI2 DHX15 CWC25 PARP15 RAB11A USP48 RCOR1 SLC16A5 TBPL1 GNAI2 SPI1 PRKACB LTV1 PRKACA MTLN IER3IP1 PCID2 MOCS2 IRAG1 TRPV1 ST7L TLN1 PPM1A CFL2 YPEL1 MATR3 ITCH CROT RAB7A CHD9 NUP88 PAXIP1 TMEM156 GMPR2 JTB IGSF8 C18orf32 FOSL2 TOMM70 ZFR CEP85L NMT1 TYW1 GLS TMX1 LYST ST7 SCRIB H3-3B PPP6R1 H2AZ1 UTP4 NUSAP1 LCK UFC1 NAA25 ZNF510 MTR XCL2 NAT10 ZNF827 RGS19 FBXL14 RNF130 PGM3 PPP2R3C PRPSAP2 KLRK1 RGS2 SVIP ELOC POP5 USP11 SLC30A5 OLIG1 PPP3R1 INPP5D GCC1 BSG RAD51B UBE2B MRPL3 MRPS18B NEDD1 KATNA1 ZCCHC7 POLR3E ZFP82 RETREG3 THOC5 GPBP1L1 EMG1 TOR2A F5 EIF4A2 TBC1D13 CLDN9 MOSPD2 SECISBP2 RSPRY1 PER2 MTBP LRRCC1 DNAAF2 OR52K2 SH3BP2 SCAPER NEIL2 RPS4X GALNT4 SIPA1L3 TADA1 ZUP1 DNMT1 NCF2 DYSF MAP3K4 CD82 PIP4P2 RPS6 NFE2L2 PINK1 MTMR6 GDE1 USP9X MRPS18A TTC16 PREP PA2G4 KLRC4-KLRK1 SLC2A3 SGCB LILRA6 DDB2 SPIN3 SDAD1 PIK3C2B UBE2H ZBTB40 CEP290 RALGDS LMNB2 KIF20B ITPRID2 WAS RPL21 DDX50 VRK2 LARP4 RNF24 GSAP SRSF8 USP24 UBE2G2 MPI HLCS VAMP3 TST RAF1 SETD1A PPP3CC MMAA NARS2 RNF149 ZNF790 SP140L RAP1A NQO2 TNRC18 RP2 DGAT2 PSEN1 TRAF1 ZNF594 MBNL3 RNF123 CCM2 VAMP4 SHPRH CFAP298 RRM1 DCUN1D1 NUP98 DCTN4 TRIM32 TAF3 RIOX1 PYGL KDM2A LSM7 ETS2 TTC32 PPIE MAEA PTPN12 SMARCD2 SIGIRR RAP1GAP2 TNFRSF10C RAB5B GIMAP5 CPEB2 PRKD2 SLC30A1 RAB33B CCAR1 PRKAB2 CEP70 SCAMP1 UBR2 RERE PTGDR2 ZZZ3 ENOPH1 BCL2A1 ZNF467 RASSF2 MBOAT7 YIPF4 LDAH TPD52L2 IDS ZNF792 SBDS FGD3 PALS1 LPGAT1 YIPF3 PIGN PACS2 RIOK3 HIP1 ZNF91 SEMA4C SDCBP MTRES1 RASGRP4 POLL TBX21 CDC50A RINT1 IGF2R FNIP1 ZNF142 LAS1L SACS NUBP2 PHLDB2 RPL32 DCP1B CSNK1D SLC67A1 CARD8 POLD1 RER1 PELI1 RPL30 FBRS SVIL MLKL STXBP2 ZNF507 ST3GAL2 HSPA6 TBC1D10B MKNK2 DEDD2 PFKFB4 CASS4 ETS1 MAP4K1 RAD21 LLPH GIMAP1 SETBP1 NAE1 TP53 COX11 PTGER2 UTP11 UGP2 EGLN1 SNX13 VEGFB MIPOL1 TMCC3 DNM2 EXOC8 NCOA2 CAPRIN2 LBH RAB27A KCNE3 FMNL3 DMAP1 ZNF84 STT3A SAT2 LRRC58 ZNF586 COP1 HNRNPH3 FTSJ3 BNIP3L RAB11FIP2 VPS50 RRP8 SUPT7L PTCD3 PLAC8 TCF7 RNF41 PRKCD MEGF9 RAI1 WAC UBAP2L SRP9 CBLB HSPA9 RHOG BIN3 PLRG1 JPT1 FRAT1 DCUN1D4 SEC14L5 TCF25 SCARB2 PTEN TFEB LMAN2 SUDS3 TBC1D32 ECE1 ZNF267 RARA SNRPE PNPLA2 RNASEH1 ZFAND5 YIPF1 SNAPC1 SSBP1 TAOK1 ZNF709 GAPVD1 PCDH9 PPM1F FAM91A1 TRAPPC12 MRPL17 XPO4 TMSB10 NCK1 LYRM4 UBXN2B SHOC2 ZC3H14 NADK2 WAPL PRPS1 SQSTM1 TNFAIP2 BLTP3B RNF126 PPP1R18 VSIR NUCLEOLIN CWF19L2 PTMA PES1 STAG1 TOPORS RANGAP1 CNOT8 RNF19B ZBTB1 USP20 S100A4 ISL2 RAD51C STX3 WDR1 RIPK3 SCAF1 ZNF248 TET3 LSS CHIC1 KPNA4 ITGA5 MGAM STAT6 PTGDR GOPC SPAG7 HECW2 RNF125 RPL3 ICE2 RPL13 TSPAN9 ZHX3 ZNF592 QTRT1 DVL3 STK35 VNN1 SMARCAD1 KDM4B KCNH8 ZNF615 TMEM167B TENT2 P2RY13 TPD52 PLXNC1 DNAJC2 DDX24 PATL1 RNF26 RBBP7 CMTM6 MXD1 TMEM161A IPO5 DCAF12 ZNF821 CD200R1 GPALPP1 ERAL1 RPL34 MRPS9 INTS2 RWDD1 TMED2 CSTF3 C1RL CANT1 GRPEL2 USP28 SUPT4H1 ZNF516 ZNF354A MRRF DAZAP2 IFT52 IFITM1 TLR4 NDUFB8 PHF12 NUP93 RPS19 SMS SMARCD3 VAPB RPL37A SPOUT1 DYNC1LI2 RAB11FIP1 SPRYD4 FAM120A PAPOLG RTTN PRPF39 FHIP2B NRBF2 SLC4A7 TSHZ1 PCBP1 SOX13 LY96 ROCK1 RPL10A MLH1 GPANK1 MED13L MCM8 PTCD2 ATG16L2 JMJD1C FBXO38 RPS6KB2 TMEM186 LANCL1 TMEM141 FCGRT VAMP8 SLC35B2 USP38 SORD LRRK2 MAPKAPK2 DVL2 PM20D2 PCIF1 TMEM40 CEACAM3 SESN1 RPS24 ZNF680 CFAP58 FLOT2 TAF10 MTF1 LONRF1 FFAR2 TRIM21 STYXL1 ETAA1 PTPN9 MAMDC4 SEC11A YPEL5 FASTKD3 HSPBAP1 ZNF416 NECAB2 EGLN2 RAB31 SSB EP300 LAMP2 KCMF1 RAB5IF RNF145 UNC119 IDUA BRI3 TRAF2 CMIP COQ10A VSIG1 TALDO1 NDEL1 CYB5R4 S100Z WDR82 POLR2B KDM6B TWF2 TMEM59 CCNJL YIPF6 MCM7 HCST CSF3R PTPRJ NOP56 STARD9 SDC2 SPECC1L ZCCHC9 KRR1 TBC1D23 MIDN SPRY3 TECPR2 GMIP DDIT3 ZCCHC3 DOCK8 UTRN NUBP1 RBM26 CYREN OS9 BCL3 PPP1R3B MTCH1 RAB40C CACNB1 TUBB4B LMLN LBR POLE ZNF146 UBA2 TGFBR3 PEAR1 DET1 LASP1 DNAJB6 TMEM128 ADGRE3 LYN ITK TMEM106B NKAP MOB3A PCNX3 MCPH1 RGL2 SBF1 ST6GAL1 MAPK1 GNB4 CD2AP RPP21 NFKBIA CREB5

Column: 41598_2017_15221_MOESM6_ESM.xlsx-GlattOut-Unnamed_57
Caption: The constructed network contained 21**5**  Supplementary Table 5
Genes (1294): SLC35C1 STAT5B GLO1 ELL LONP1 SAMD4B PHTF1 TIGD3 SCYL2 ZBTB2 DDX18 RPS19 H3-3B PHF20L1 PPP2R1A DHX15 TMEM127 TOR1AIP1 TRAPPC11 GPATCH2 PTMA GDAP2 CD55 USP24 TENT2 SUCLA2 SLC14A2 WIPF2 PIAS2 MKRN1 UBN1 G2E3 TLE4 TASOR PIGQ POLR3H ZGRF1 G0S2 MED11 SETD1B STAG1 PEAK3 CD2AP GRB2 CHI3L2 STX11 SNX1 MEGF9 TOR1A KLHL22 NAA25 MAP2K1 GIT2 NRDC STK25 BMS1 NFE2 CFL1 PIGU TRIM32 MTA1 LAMTOR3 CAMK2G SLC22A1 RTN4 ZNF138 WDR43 CLTC PATZ1 UNC13D LYSMD3 NFIL3 VEGFA CXCR1 EXOSC8 FLII ELMO1 TMPO HERPUD2 RBM47 GOSR2 ATP5MK DBR1 RC3H1 MAP2K4 VDAC3 FLT3LG LAMP2 TAPBP MRPS35 TBCE ITPRIP PTPRC DDHD1 RNF111 DTX2 CASS4 C9orf78 RHOF DENND5A CKAP5 C6orf47 PHF21A RHOQ SLC46A2 PTGDR MTMR3 PLSCR1 TRIM59 DHX30 NDUFAF1 METTL3 WDR5B PILRA PDPK1 NOP58 SREBF2 PPP1R3B DCTD QSOX1 IMPDH1 RFNG IMMP1L LTB4R SPAG9 TSHZ1 SLC15A3 GPR183 PAN3 GPBAR1 UBXN2B MAPKAPK3 SIRPG GBA1 N4BP1 LRP10 ELF2 SNX13 HDDC3 POLR2B C5AR1 PLCG2 RHBDD1 HACL1 HSH2D PRPF19 LRRC8C RALB GSPT1 RNMT SLC25A6 C2orf42 TIMM17A DAZAP2 TRMT1 DDX24 IL1RAP SH3BP5L DCAF12 LSM10 RPS6KA2 RXRB CMPK1 RAB35 CD82 FASTKD4 STRBP CDK8 MAT2A PREX1 OLIG2 JAK2 LOXL3 PRPS2 LLGL1 SBF1 TXNDC17 CERT1 FGD3 PLCH2 MTERF1 TPP2 THUMPD1 VCAN FYB1 RPL38 SIGLEC9 SERINC1 RASGRP4 LTV1 KLHL2 HNRNPK RPL18A CUL4B NCR3 CDC42EP2 SELENON TUBB FAM120B ZNF664 MBD6 TNIK TTC13 SMAD1 ISY1 INTS6 TSPYL2 THAP11 UNC119 PAN2 ZNF148 RPL22L1 TOP1 CD7 ORC5 ZSWIM6 CHMP2A EIF2B4 CHFR UBP1 RPL23 ZNF287 ZFR MED13L SLC16A3 COIL RPLP0 ZNF701 FFAR2 DNTTIP1 RHOG PTAFR UBXN6 KDM1B SLC38A1 PRMT1 BRMS1L EXOSC2 DCUN1D5 RBMX2 SVIL RAF1 ZNF76 KMT2A EXOSC7 CD47 CRISPLD2 TTN PYGL TPD52L2 DIS3L MTX3 UBA2 PASK ZNF292 RGS19 CMTR2 RPS15 LAX1 HNRNPA1 SQOR RECK RPL31 MKLN1 SESN2 TNS1 STXBP3 PLB1 KPNA5 PIK3CD PRMT9 ZNF227 LRTOMT BORA PGBD4 SUPT16H ZNHIT6 ELP3 OGFOD1 NLRX1 NDUFA11 PHOSPHO1 NCF2 MATK RAB11FIP1 NLGN2 UFSP2 ZNF776 LYN MAML1 STN1 QSOX2 EXT2 GAB2 TMEM209 SRGN HINT3 SLC1A4 WDCP KLF6 STUB1 HHEX TMEM43 ZBTB38 RPS6KA1 TRIM68 STRN3 WWC3 SCAF11 ATP6V0B IFITM2 INKA2 OS9 STK40 LAS1L FMR1 STRN4 SHROOM1 PLEKHO2 MAML3 CASC3 GSPT2 OSBPL2 LRRC41 DEDD RELT NOG CEACAM3 PKN2 COG7 FMNL1 TAF1D STAG2 SNX22 IDE MRPL3 KIF13A OR52K2 FNBP4 TAGAP SLC71A1 DENND11 JRK RETREG2 LRWD1 SPI1 CTSO FNDC3B RPL36A MSH2 MAP3K3 C8orf33 MSL1 ULK1 RPL22 SLAIN2 TRAPPC8 RPUSD3 PRKAR1A ZAP70 LATS2 PEX1 DDX47 SIGIRR EXTL3 COPS7B TBC1D10B PPP3CA PLEKHB1 CARMIL2 SUMO1 KANSL3 ZC3H8 SAT2 THOC6 ZNF354A SPCS2 LCP2 ERCC8 NUDCD3 RAB33B SKIL EIF1B XPO4 PSMG2 RBMX UPF3B UTP20 TLCD2 OSTC SKAP1 UBR3 STXBP2 UBE2O GTF2B NRBF2 TXNL1 TOR2A ZNF322 PAK2 SLC17A5 PACSIN2 COX10 MOB3A FAM76A ZNF616 CRK CHIC1 GORAB SLC44A2 METTL18 UBA1 IL1B GSTO1 ZFAND6 MCOLN2 CFLAR TNIP1 CYP2R1 RAB21 RSL1D1 RTN4IP1 SNX25 TRIM25 SKA2 KIAA0232 FRA10AC1 SF3B1 DGLUCY TFEC DEF8 PDE6B DRG2 RABEP2 TGFB1 CCDC14 FGR HCAR3 DOCK10 G3BP1 YIPF3 SPOPL DEDD2 MAPK14 MBOAT7 ZYX BPNT1 RSL24D1 PELI2 NIP7 SNRPD1 UBAP1 USP45 SMC5 TCERG1 PPP2R3C RAP2C SEC14L1 ZNF467 ZBTB5 RASSF2 SIRT2 SPNS3 TRAPPC9 SPG11 RNF169 TSPAN18 UBR5 SDHC NCF1 MTMR10 LPGAT1 STAMBPL1 RNF145 CEP76 RAP1A UAP1 LY9 PXN PRRC1 NHS EXOC2 NEMF TECR ST3GAL2 ZBTB44 ZNF529 SUPT7L SUPT4H1 TFDP2 F2RL1 USHBP1 TUT7 SNX3 CLPTM1 UCK1 LMBRD1 NOLC1 SKI RPL35 TTLL12 PANK3 CARNMT1 MAP4K4 NKRF RPL24 FAM53C TMCC3 YOD1 PEX10 LIMA1 LRCH4 TFIP11 PPM1A GNG10 RAD21 SBDS LCK DTX3 ORC4 SUOX IQSEC1 PARP15 ZC3H4 UNK DDB2 UBE3A ZNF510 ZNF589 RBPJ KLHL12 HSPA6 RPS20 PNPLA2 ZNF285 ELOVL5 PIGW TRPM7 TMUB1 MAL UBR2 RPN2 CAPRIN2 FHIP2A ST8SIA4 BCL6 KCNQ5 SRPK1 MACROD2 FRY SNRPD2 STARD3 RMND1 KBTBD7 CTSS NT5C2 EEFSEC TNFRSF1A INTS4 RNF214 SMS SLC19A1 SOS2 SEMA4D ZFP62 CAPZA1 KRI1 MSRA UBE2B TOP3A MBOAT1 YES1 PA2G4 TIMP2 FPGS GLT1D1 RPS8 SDAD1 WDR82 RNF13 CDA MAP4K1 USP19 MAPKAPK5 ATP6V1B2 ITPR3 SLCO3A1 PPP3CC KDM7A TELO2 SLAMF6 DNAJC27 SYT11 R3HDM4 YPEL3 CALCOCO1 ZNF24 PSENEN WWP2 POLD3 RIT1 MACROH2A1 SPICE1 MIS18A KDM6B STAT3 GDI1 SLC25A37 PRMT6 TGFBR2 RFX5 MCM8 RIN3 RRM2B RPL39 TMTC2 QDPR SPRYD4 SACS MAFG PNPLA1 BTG2 ZNF831 NUP205 TLR4 CUL1 SETMAR PAX5 USP14 DOCK5 UFD1 TSR1 RPL29 SLC75A1 ZFYVE16 E2F3 PGK1 FARSA RPL32 RPL13A EXD3 OSBPL9 CLIP1 LPCAT2 BNIP2 IFRD2 XAB2 HDDC2 ZNF687 CTBP2 DTWD1 PRPF40A MTR GOLT1B MARF1 PRKCH TBC1D8B NOP14 LYRM1 SLC41A1 NUP188 HAL TXK PHLPP2 CUL5 RFX1 CD93 NBEAL2 PATL1 VASP TRMT11 CLK3 ERAL1 MAP2K7 CUL3 SLC25A43 USP9Y IDH3A GNAI2 USP8 NADK GLS PPP1R3E LY96 CSNK1D URM1 GLE1 RXRA TXNL4A PCID2 EXOC1 RAB11B PHF3 SP1 RPL15 TMEM143 TWF1 CDC7 GOPC INO80 SP3 UBE4B UBE2R2 TKT SEC61G STAT6 TALDO1 UPF1 HIVEP1 SGK3 MINPP1 MAP1LC3B2 SCFD1 TAF9 SSBP4 RPL27A GMPR2 MACO1 S100PBP RGL2 STX3 TSEN34 PCBP1 IRAG1 SUMO2 KLF12 EXOSC10 SELP RAB27A PHACTR2 ZBTB41 KAT6B GEMIN4 DEXI USF1 DCAF1 SUMO3 TTLL1 PLEKHG1 NUAK2 ZFAND5 TBC1D20 USP36 NAT10 ZNF584 RAB1B MAP2K3 DNM2 UBE2N PIGC CREBBP SLC25A19 TRIM23 PPTC7 MTERF2 U2SURP SERPINI1 SLC38A6 H3C4 KNOP1 GLUL CAB39 CSF3R GOLGA6L9 ARMH3 WBP2 ZBTB47 MATR3 HNRNPH2 ZNF780B RORA ZNF706 ROCK1 PLEKHG2 TBC1D7 NAA15 RHOA SEL1L3 NBR1 DNAJC2 C18orf54 FOXO3 TOLLIP RRM1 PKIG IBTK MYO9B H1-2 DBT MRPL19 POLD2 RCOR1 KIF20B XPO6 TRIP12 CTDSP2 ZNF555 SF3A3 MRPS18B YPEL5 JMJD1C PRUNE1 SAT1 MARCKS EIF4G3 TSLIG1 NPLOC4 ZNF593 SPTAN1 RPS4X BCLAF3 RAB31 MTDH DHFR2 NDEL1 CBX1 CCNDBP1 CPD ZNHIT1 GIMAP5 ZC3H11A GIMAP7 ZC3H6 USP4 VEGFB HCK TIMM44 RPL11 FKBP1A SLK TRAPPC2 RBL1 IL21R WDFY3 PF4V1 EIF4G2 ZFYVE27 PPT2 HAUS4 POLR2E IFITM1 GORASP1 DENND4C KIDINS220 POLR1E CCT6A SRSF8 RNF19A MRPL43 SRP68 DAPP1 ZNF618 FAM3C PSEN1 NPEPPS METTL9 ZNF486 RBM22 RNF149 MLH1 TRIT1 MRPL24 AIRIM PAQR3 MXD1 RALGAPA2 EPRS1 MYC LRFN4 CTLA4 THOC2 DCAF4 DDHD2 PTBP3 SNX4 ETAA1 CSTF2 RAC1 ZNF226 MTREX ZBTB25 ZBED11 SYF2 PINK1 PHF23 IDS MARK2 IARS1 EIF1AY XRCC6 NIPSNAP1 MIER3 SUSD6 THOC5 DYNLT3 TEX261 RTTN VAMP3 RAB7A TNRC6A ZNF217 RPL13 ZNF326 TNFRSF25 SYNCRIP TMEM181 RTKN2 LNPEP SLC39A1 PDXDC1 NAIF1 LYST NOL6 ZMYM4 CDC23 RPL6 MED10 PIP4P2 SIRT7 OPTN WDR36 ZNF146 MRPS9 ITPK1 TMEM63A HNRNPR FLI1 BTNL8 USP32 IRGQ NCOA3 RANBP6 PALS1 RWDD4 PIK3CG RPL37A SMARCAD1 MCPH1 MAPK1 RNPEPL1 HSDL2 SYNJ2BP C3orf62 PRR13 SMARCA4 SLAIN1 SLC38A9 CSTA RPL30 PPP4C WDR76 NACC1 ZMYM1 AREL1 KBTBD2 FBRS TMEM138 DLG1 POLR1C GPALPP1 WAS POLM MAP3K2 RPL26 PLEKHG4 PTCD3 NADK2 LIN7C ADGRG3 RBM42 SHPRH SERPINB9 RTN3 PRDX2 SAMTOR UBE2W MRNIP SDCBP PAIP2 TET2 TTLL3 NUCLEOLIN F11R VMP1 NOL11 TRAPPC3 SH3BP1 LARGE1 S1PR4 DCP1B EXOC8 ZNF567 NDUFA7 NCOA2 SPPL2B ADGRE3 TNRC18 HPS4 COQ10B SETDB2 NFAM1 HEBP2 ELP1 SHOC2 PRNP ELAC2 NT5C SDHD FBXL6 FOS MAGED2 CDKAL1 OAS2 KLRK1 WIZ WDTC1 PRKCD KCTD20 CMTM7 CYB5B SS18L2 MTCH1 TMEM135 WDR59 RPAP2 RBBP7 INTS3 NFYA NUMB USP54 RRP1B ZER1 IKZF4 HECW2 P4HTM ZNF267 CARD8 RPL3 OXA1L RAN OXCT1 GNL2 TMED5 INMT CREBZF GNL3 ATXN7L3B VPS13A PPP2R2B CREB5 TNFRSF10C SRI RBM5 VPS45 PIK3R6 SPIN4 PYHIN1 SNX20 HOOK1 POLR3E CORO1C RP2 METTL16 HTATSF1 MAST3 PFKL PFKFB4 CAMKK2 ZNF189 HINFP PGD NAA50 KCTD7 YIF1A NOP53 ZNF22 RPGRIP1L VSIR MPRIP BACH1 ZSCAN30 ZNF746 TMEM134 PPIL3 PSMD5 LANCL1 S100A9 FIGNL1 GREB1 PGM1 ULK3 MTERF3 NDE1 RAB5A RPS12 PSMD9 RAB11FIP4 TET3 PPP1R8 METTL13 VBP1 PLPPR2 GLB1 TBX21 STT3B TAF12 PDGFRB DDX28 IFNGR2 DCAF13 ZNF574 RDX GNS GOT1 ZNF133 SNX8 PLEKHA1 CYRIB SPNS2 FBXO11 RASSF3 USP9X FCGRT HNRNPA1L2 MYO1F FRAT1 IFNGR1 SNW1 TM9SF3 SIAH2 STAM2 PLA2G12A GOT2 USP28 CCDC91 GTPBP3 TNFSF14 ZNF250 SF3B6 ZNF461 RAB5B THOC1 IP6K1 LMAN1 TMC8 MAPRE1 DHTKD1 DCUN1D1 YDJC SIDT2 RAB8B IER3IP1 ZNF512B RARA NIF3L1 SFXN5 MTCH2 STRN ZMYND11 TPI1 TLR1 ZNF91 TNFSF10 CROT VNN1 UPF2 PGAP3 TRAF7 POM121 PRC1 COP1 MED23 IDO1 ENOPH1 EI24 TMEM59 ZNF32 RRP8 TBL1X TBC1D32 HMGN3 EIF4EBP2 KTN1 ATP6V0D1 TMEM234 DDX3X BRCA1 TMEM33 RNF26 H2AC6 KDM5C MGRN1 TSPYL4 LASP1 RAB4B PPIH STAT4 PAM FPR1 N4BP2L2 MRFAP1 NMD3 PRKACA VAPB TCL1A HSPA9 NUP98 TBC1D3H PIBF1 IMP4 SRPK2 NHSL2 PDAP1 PKNOX1 RUVBL1 IL17RA TMCO4 SFXN1 CSNK1E WDR89 LEF1 GNB2 TMEM62 ZBTB33 SCRIB PPIA CCAR1 MMADHC MKNK2 ZNF12 RBM41 CANT1 DOK3 JDP2 USP16 DRC9 PHC2 CDK5RAP1 TMEM120A TMBIM1 STXBP5 STYXL1 IL1R1 SSH2 HEMK2 TMF1 SIDT1 PRDM2 C18orf32 PHF12 RAD23A RNF130 ZNF225 DNPEP ICOSLG ITGAM DNM1L SRP72 RPS29 PLBD2 DDX27 TFE3 CSF2RB VPS4B FGD4 RPS7 TRAF5 DUSP12 ZDHHC18 KCNE3 DGCR2 RB1CC1 PHF6 RHOH TGFBRAP1 MDH1 TNFRSF10A COX11 MAP1LC3B ZFP3 MEI1 TCIRG1 GALNT7 IPO7 TAB2 RAB5C KLF7 SLC6A6 RAB3D SLFN12L MS4A6A ZNF37A MIDN ARL1
